Source: Rummagene, which extracts columns of genes from supplementary tables. Genes are given as human symbols even where the study used another organism, and not in the table's order.

Genes (7): ARHGEF18, DOCK5, ECT2, FARP1, MCF2, MYO9B, PIK3R2
Column: sdata201718.nxml--Gene_Name
Caption: the data we identified siRNAs (‘hits’) that resulted in significantly different: (1) cell shapes; (**2**)  Summary of top hits for each shape, YAP/TAZ ratio, total YAP/TAZ for MDA-MB-231 ONTARGETPlus and siGENOME screensDOCK5ECT2MCF2ARHGEF18PIK3R2MYO9BFARP1

Paper: PMC5332010
